Source: Rummagene, which extracts columns of genes from supplementary tables. Genes are given as human symbols even where the study used another organism, and not in the table's order.

Genes (91): LRRK2, RB1, BTD, RBM20, COL9A1, FH, GRN, NOBOX, TNNT2, PKP2, LMNA, G6PD, PRPF31, LZTR1, PMS2, MS4A2, ANGPTL4, RAD50, TTN, GLMN, APOC3, PALB2, MC4R, PCSK9, RAPSN, PMS1, SLC22A5, TP53, NBN, NMNAT1, SGCE, BRCA2, BRCA1, BARD1, HBB, FLG, MYH7, HNF1B, MATN3, ABRAXAS1, PPP1R3A, NPC1L1, HOXB13, RP1, GPD1L, CFHR5, NEUROD1, ATM, RYR2, DSC2, MYBPC3, LPL, KCNQ1, SCN1B, CHEK2, MEF2A, CDKN1B, NR3C1, MYLK, CPOX, BRIP1, WFS1, TBC1D4, PKD1, GEN1, MYL2, PCSK1, KCNE2, ENG, RECQL, FMO3, EPCAM, MSH6, PROC, SMAD6, HNF1A, RAD51C, CYP21A2, F11, APC, EGLN1, NF1, TGM6, INSR, LDLR, KIDINS220, ABCC8, PAFAH1B2, TTR, APOB, HFE
Column: pnas.1909378117.sd01.xlsx-MSF_and_Phenotype_Associations-Gene

Genes (670): SPG11, SLC3A1, AIRE, CPS1, SPINK1, PNKP, ALMS1, NDUFB3, MDH2, MFN2, DOK7, OPLAH, CLCNKB, TREX1, FMN2, F7, TSEN2, AARS2, COQ2, CDC45, DUOXA2, FANCF, MPDZ, QDPR, UGT1A1, NPC2, GCDH, GCM2, AMPD1, PPT1, EPM2A, GYG1, TEX15, ABCC2, BBS12, SLCO1B3, GALC, ALG6, DLD, IFT140, SLC27A4, SLC16A12, CYP7B1, CHAT, SLC38A8, NDUFS1, AHI1, GLYCTK, OCA2, BBS10, CSTA, ALS2, TSEN54, CAST, PEX2, SUGCT, ORC1, TCTN2, C2, CNGA3, SI, NUBPL, RAG2, KERA, HSPG2, ALDH3A2, VWF, TRPM1, G6PC1, SLC26A4, LIPC, TG, MCCC1, TCAP, F11, OPA1, RSPH1, CLN3, SAG, ANO5, CC2D1A, SLC25A20, YARS2, COLQ, DHDDS, ETFDH, CYP11B1, HSD3B2, KLKB1, ALDH4A1, GP9, AGPAT2, DBT, TRIOBP, ADA, SGCG, CTH, GLB1, COG5, CRB1, FKTN, ENPP1, HAX1, HPSE2, WNT10A, COL4A3, SURF1, POLG, AAAS, POLR3B, GNRHR, ACADM, BCKDHB, NT5E, PROKR2, TACR3, SLC9A3, CYB5R3, DNAJC19, ABCG8, ADAMTS17, B3GAT3, EIF2B4, VPS13B, SLC14A1, SCYL1, MMAA, CNGB1, DSG4, MTR, PIGG, ABCC8, RNASEH2A, CYP11A1, GBE1, CDH23, RECQL4, FANCC, ERLIN2, ACADVL, SKIC2, FANCE, RARS2, PYGL, PDE6A, NDUFA10, CYP27B1, FAH, TECTA, FANCA, TRIP11, CDK5RAP2, NEK8, TMC8, PKHD1, FMO3, GUCY2D, LYST, SLC7A9, RIMS1, GLA, MTHFR, EPG5, FREM2, TSHB, PGM3, MYO15A, FANCD2, NMNAT1, SLC12A6, GUSB, SLC13A5, EXPH5, CERKL, KPTN, TFR2, COQ8A, PNPO, PRODH, C6, TGM1, ABHD12, DOCK8, ACSF3, CEP57, LTBP2, STAMBP, HPS6, RAB3GAP1, IL36RN, ADAMTSL4, TANGO2, SACS, LAMB2, SBF2, AMPD3, CYP24A1, SLC2A9, LARP7, ERCC6, ACADS, ABCA12, TENM3, ADA2, STIM1, DOCK6, EXOSC3, PEX6, NPHP3, PIGL, GNE, DNAI1, PDE6B, ARSA, TMPRSS6, FTCD, DNAAF3, WDR35, STRC, MPV17, GAMT, ATP6V0A2, IL17RC, TCTN3, CC2D2A, PCCB, NLRP7, MANBA, KRT14, RAB23, CIITA, ALPL, IGHMBP2, EXOSC8, ROM1, TNXB, FOXE3, AGXT, B3GALT6, SGCB, GMPPB, LOXHD1, MTFMT, MMP21, CLN5, LTBP4, AIPL1, GPSM2, MAK, NEK1, CCNO, INVS, CTSA, NPHP4, CHST14, ITGA2B, AIMP1, NEUROG3, SDHA, PLG, POR, ALG9, SLC25A15, SLC45A2, TPP1, DDX11, SAMHD1, TALDO1, FREM1, BBS9, XRCC4, SRD5A3, XPA, OTOGL, CTSC, CYP1B1, BCHE, COL4A4, TMEM126B, SECISBP2, CAT, MOCOS, TMC6, STXBP2, PCNT, P3H1, DLAT, DRC1, RSPH4A, SPG7, SGCA, FKRP, MPI, ABCA3, TULP1, NALCN, DHODH, GBA1, DHCR7, HMGCS2, F12, SLC39A8, ADAM9, BTD, DYNC2H1, RAG1, IL17RA, TTLL5, SLC25A19, PAPSS2, PDE6H, LMAN1, UNC13D, CHRDL1, SERPINC1, FXN, PDZD7, ABCA1, DHTKD1, VPS13C, CDSN, USH1C, CNTNAP1, CRPPA, DUOX2, NR2E3, ACY1, CCDC39, ZMYND10, CENPF, PIGN, WFS1, HPGD, AHCY, HFE, SLC7A7, HOGA1, UBA5, SCO1, ABCG5, PRPF6, DNAH11, FAN1, RDH5, ANKS6, PEX1, GPR179, MMUT, UPB1, MCM9, EIF2B2, RDX, CEP104, CFTR, POMT1, LAMB3, BRAT1, SDCCAG8, ITGB4, IQCB1, SPTA1, CRTAP, MASP2, ERCC3, CHRNE, LAMC3, TSHR, VIPAS39, ASS1, AGL, CYP4F22, ACE, LMF1, RTEL1, HSD17B4, HADHA, EIF2B5, LAMA3, SLC26A2, RSPH3, FRAS1, WDR62, SMPD1, PINK1, PTPRQ, RAB27A, XRCC2, MKS1, STAG3, TJP2, MCOLN1, LIPT1, PIGO, SPINK5, ATP13A2, SLC34A1, NPHS1, MCPH1, EIF2AK4, MMP9, DNAAF1, ERCC6L2, L1CAM, ADGRV1, SH3TC2, C1QA, GRHPR, IL11RA, SUMF1, FKBP14, LPAR6, HPS4, ALDOB, ADAR, ALDH7A1, NPC1, SLC37A4, B3GALNT2, WDR73, LIPA, FANCL, MVK, XDH, EDAR, DYNC2I1, P3H2, SMARCAL1, LHCGR, PKLR, PCBD1, COL7A1, BBS1, EMC1, CYP27A1, MPO, ACAD8, SBDS, SGSH, RPGRIP1L, ERCC4, NGLY1, AR, SERPINB7, DCAF17, FANCG, FLVCR2, DNAAF11, SLC34A3, MAN2B1, PMM2, TPO, APOA5, WDR72, HMGCL, SLC12A3, LMBRD1, TTC7A, NBAS, CUBN, DARS2, TMEM67, CLN6, CYBA, FLG, PNPLA6, RAPSN, PYGM, CEP290, MMACHC, GAA, ACAD9, PLEKHG5, FBXO7, FAM161A, TTPA, WRN, MSH3, TTC21B, PHYH, CLCN1, GJB2, ASPM, CACNA2D4, CYP21A2, ZBTB24, BSND, SLC39A4, TRNT1, TH, CSPP1, SLC25A13, PEX7, DNAI2, TRDN, LAMC2, BLM, CYP2R1, RPGRIP1, ERCC2, ZMPSTE24, LAMA2, SLC29A3, EARS2, OAT, SLX4, LPIN1, TMC1, ABCC6, SLC5A5, BCS1L, RDH12, MCCC2, ALDH5A1, RNASEH2B, DGKE, DNAAF4, SLC2A10, ATP2A1, PRF1, IVD, GALNT3, GLS, ABCA4, FIG4, CD36, HBD, TPRN, MEFV, VPS11, MYO7A, GP1BA, ALOXE3, NTHL1, AURKC, EYS, AFG2A, TRMU, SRD5A2, DYSF, RIN2, ILDR1, BUB1B, CPT2, SLC6A19, TGM5, PRMT7, ANO10, POLH, SPR, CCDC40, MME, MYH2, DBH, TMPRSS15, HEXB, SYNE1, ZNF469, GYS2, POLR3A, LIG4, USH2A, CHRNA1, SLC22A12, FUCA1, CLRN1, RNF168, FSHB, MYO3A, BBS4, GRM6, SERPINA1, PROM1, ACADSB, SCN9A, ATR, VMA12, GLDC, B3GLCT, IFT172, GHRHR, NCF1, NAGLU, IDUA, DST, RXYLT1, ITGB2, RP1, CYP17A1, C9, C2CD3, VPS13A, SLC22A5, DPYS, MCEE, PSAP, POMGNT1, DNAAF19, TYR, CHST6, PRKN, GOSR2, JAK3, CEP152, LCAT, PIGV, DPYD, GALT, PAH, ALG8, CPLANE1, MMP20, EIF2AK3, CNGB3, GORAB, KLHL41, EVC, PRSS12, SCO2, PIEZO2, SLC4A11, HEXA, COL11A2, PSMB8, NPHS2, STUB1, TBX19, CCDC107, DDC, TMPRSS3, ATP7B, DNAH5, FANCI, ETFA, SERPINF1, TYK2, TACSTD2, POMT2, IRAK4, GALNS, C8B, PEX12, GHR, DCXR, HGD, NME8, SLC52A3, BBS2, DLL3, NAGA, SLCO2A1, ADAMTS13, MUTYH, GLIS3, AGK, CHRNG, AP5Z1, C7, OTOF, PREPL, ADK, COL18A1, CCN6, CAPN3, RSPH9, PROS1, TNFRSF13B, EVC2, HBB, NEB, ASL
Column: pnas.1909378117.sd01.xlsx-Autosomal_Recessive_Conditions-Gene

Genes (636): CYP27A1, DNAAF4, CYP17A1, CAST, MCEE, FMO3, CNGB3, TH, EPM2A, XDH, C8B, DRC1, FANCC, SLC9A3, ABCC6, B3GALNT2, DLAT, EARS2, FAH, CSTA, CRTAP, PRSS12, OCA2, B3GAT3, BBS4, WDR35, SLC26A2, MCCC1, TRDN, BCHE, SGCB, POLH, OAT, NEB, BBS10, CHRDL1, RPGRIP1, FKBP14, TENM3, MMUT, CYP11B1, HBD, HPSE2, DOCK6, SLC38A8, NGLY1, PROS1, CC2D2A, SPR, CYB5R3, SUMF1, CYP7B1, GNE, NAGA, RIN2, DUOX2, CIITA, PIGL, PIGN, MME, DNAI1, FANCF, TRNT1, AFG2A, ACADVL, SAMHD1, CHRNG, ADA, MDH2, CNGB1, CACNA2D4, EIF2B4, ERCC6, NPHS1, STRC, HMGCS2, PEX12, DYNC2I1, LMBRD1, TRIP11, ABCC2, WFS1, C6, USH1C, SBDS, RARS2, ALDH7A1, HGD, PCCB, ADAMTSL4, HADHA, P3H1, MCOLN1, NEUROG3, AAAS, GJB2, SLX4, CPT2, GAMT, HEXB, NT5E, CDH23, C2, DOCK8, ANKS6, USH2A, HFE, SLC12A3, GLDC, DNAJC19, NME8, NPHS2, EIF2AK3, LMAN1, SGCG, SLC25A20, SLC34A3, TBX19, DHODH, SMPD1, FTCD, ADK, ASS1, F12, TMEM126B, CLRN1, DPYS, EYS, FANCA, GPR179, FAN1, CTH, ANO10, ZNF469, C1QA, SLC25A13, LIPA, CTSC, GBE1, ALDOB, PAPSS2, LAMB3, MCM9, C7, PCBD1, HEXA, DARS2, WDR62, CUBN, IL36RN, YARS2, CCDC40, ERCC4, COG5, GLIS3, VPS13B, RNASEH2A, ADAR, NLRP7, ALDH4A1, NR2E3, FMN2, TRIOBP, AGPAT2, ADAMTS13, G6PC1, HPS4, SLC13A5, VPS13C, CYP21A2, UPB1, CYP11A1, CLCNKB, CAT, UGT1A1, KERA, RAB23, LPAR6, CDK5RAP2, WRN, TMC1, FKTN, GOSR2, VPS11, LIG4, RNF168, IVD, EXOSC8, CYP2R1, EPG5, FANCD2, GALNS, FANCG, PEX2, PIGG, TSHB, LCAT, PKHD1, APOA5, ANO5, SCN9A, SAG, RECQL4, L1CAM, CEP57, DUOXA2, KLHL41, LPIN1, SERPINF1, ATP6V0A2, SLC29A3, LHCGR, LARP7, ADGRV1, MMACHC, AGXT, CEP290, F7, OTOF, CHST6, ATP7B, ARSA, SLC52A3, FUCA1, PAH, RIMS1, CLN5, ALS2, ABHD12, ZMPSTE24, ACE, BBS12, ERLIN2, FANCE, SH3TC2, FRAS1, ADAM9, MTHFR, TALDO1, KPTN, MVK, FBXO7, GYS2, TMPRSS15, RDX, AP5Z1, LYST, IRAK4, C9, BBS9, LAMB2, LAMC3, PDE6A, STXBP2, PNKP, RAG2, DHTKD1, NDUFS1, GRHPR, TTPA, MTR, GNRHR, NCF1, PIGV, EVC, NUBPL, RSPH9, LAMC2, PKLR, NPHP4, SLC22A12, TTC7A, SRD5A2, TRPM1, POLR3A, DBT, GPSM2, MASP2, CHRNE, FANCL, C2CD3, IDUA, RSPH4A, DHDDS, SCYL1, PRF1, TMEM67, RSPH3, SLC2A10, VPS13A, PDE6B, COL18A1, CCDC39, PTPRQ, CLN6, ALOXE3, GHR, CENPF, XRCC4, NPC1, HSPG2, CERKL, RAB27A, CNGA3, LAMA3, CYP4F22, NBAS, SLC7A7, EVC2, DNAAF19, RDH12, ACADSB, NDUFB3, ACADM, SGCA, UBA5, SDCCAG8, SRD5A3, NTHL1, LAMA2, PLEKHG5, MOCOS, ATP13A2, SLC39A4, MMP20, SPINK5, BTD, SLC27A4, DST, MUTYH, MAN2B1, STAMBP, LMF1, HAX1, ACY1, FANCI, VIPAS39, STUB1, TSHR, TMC8, MTFMT, ALG6, TMPRSS6, SLC37A4, GBA1, DDC, FREM2, MANBA, CCN6, SLC14A1, FAM161A, IFT172, RDH5, ASPM, RXYLT1, B3GLCT, HPS6, TPO, ACAD8, MYO3A, GALC, ERCC6L2, NDUFA10, ZMYND10, AARS2, SLC34A1, DOK7, SACS, SLC4A11, BUB1B, HSD3B2, GRM6, SLC12A6, NAGLU, NMNAT1, AIMP1, QDPR, UNC13D, NALCN, CCDC107, TYR, DNAAF11, DMGDH, GCDH, HOGA1, BSND, SLC25A15, SMARCAL1, PNPLA6, ATR, HPGD, GLB1, GMPPB, EIF2AK4, SI, GYG1, IFT140, ASL, POLR3B, CLN3, SUGCT, PRODH, FSHB, SERPINA1, RAG1, TPP1, SCO1, PCNT, TACSTD2, IL17RA, DGKE, MSH3, COLQ, VWF, GALNT3, LIPT1, GLYCTK, CHAT, DNAH11, CC2D1A, ACSF3, SBF2, PRPF6, DCXR, ADAMTS17, ABCA1, CYP1B1, TNXB, ACADS, IL17RC, LTBP2, ROM1, DCAF17, FXN, PEX1, EXPH5, AIPL1, SPTA1, CTSA, COQ8A, CAPN3, PLG, PNPO, CFTR, SLC26A4, NEK8, ILDR1, RAB3GAP1, ACAD9, SPG11, ETFA, ORC1, PSMB8, SURF1, GAA, AGK, SLC25A19, CYBA, GUSB, STAG3, TACR3, P3H2, JAK3, MPDZ, AMPD1, TSEN2, ETFDH, CNTNAP1, POMT2, NPHP3, ALDH5A1, PINK1, DNAI2, COL11A2, DYNC2H1, SLC6A19, CPLANE1, MYO7A, POR, SLC39A8, ITGA2B, ALDH3A2, DBH, PYGL, DSG4, VMA12, PIGO, ZBTB24, GUCY2D, CSPP1, ABCA12, SGSH, MKS1, CD36, MAK, EIF2B2, IGHMBP2, PEX7, TSEN54, PRKN, DPYD, SKIC2, ITGB2, TGM1, CHST14, ENPP1, LOXHD1, PPT1, TMC6, BCS1L, AR, GHRHR, AHCY, MPV17, TEX15, TTLL5, GLA, STIM1, NEK1, PSAP, ERCC2, BLM, ITGB3, RPGRIP1L, TPRN, PDZD7, INVS, CRPPA, SLC5A5, FOXE3, TFR2, BBS1, MPO, LTBP4, MMP9, MFN2, HMGCL, BRAT1, ALMS1, TULP1, COQ2, GP1BA, CYP24A1, BBS2, ERCC3, XPA, SLC22A5, WDR72, TG, OPA1, TECTA, PYGM, SYNE1, GORAB, SECISBP2, ITGB4, PRMT7, HSD17B4, NPC2, EXOSC3, DNAH5, POLG, CRB1, TYK2, ABCG5, FKRP, RAPSN, SLC45A2, CPS1, LIPC, SLCO1B3, FIG4, AHI1, WDR73, TRMU, DNAAF1, TMPRSS3, GP9, EMC1, PREPL, GALT, PHYH, PMM2, ABCA4, SLC16A12, MMAA, BCKDHB, DLL3, DNAAF3, TREX1, DDX11, SPG7, COL4A4, DLD, SLCO2A1, TGM5, SERPINB7, ALG9, FLVCR2, MMP21, EIF2B5, B3GALT6, RNASEH2B, ABCA3, TCTN2, DYSF, ALG8, IL11RA, AMPD3, ABCG8, IQCB1, TCTN3, KLKB1, AURKC, TJP2, CEP152, POMT1, PEX6, RSPH1, CYP27B1, POMGNT1, AGL, MCPH1, TANGO2, OTOGL, MYO15A, PGM3, MCCC2, CEP104, ATP2A1, ADA2, MPI, CDC45, DHCR7, XRCC2, CCNO
Column: pnas.1909378117.sd01.xlsx-Autosomal_Recessive_Variants-Gene

Paper: PMC7022190
